Paper: PMC8372784
Gene lists read by software from the paper's tables and supplementary files (Rummagene). Names were converted to human gene symbols, whatever the organism studied; row order is not kept.

Column: LSA-2020-00953_TableS2.xlsx-Sheet1-Unnamed_1
Genes (184): RNF146, RBX1, SYVN1, RNF11, BFAR, TRIM23, RNF125, LNX1, PIAS3, DTX1, CDC20, FBXO4, WDSUB1, ASB3, RNF121, RNF20, SOCS5, RNF10, HERC3, STUB1, CHFR, RNF25, FBXO30, FANCL, FBXL12, ZNRF1, TRIM25, GAN, ASB1, FBXO31, TRIM8, RNF26, CCNB1IP1, RFPL3, SKP2, ARIH2, ANAPC2, TRIM41, ZER1, UBR2, DTX2, MDM4, ENC1, FBXW5, RNF34, TRIM17, BIRC7, MKRN1, RNF8, UBE3A, VPS18, PJA2, SOCS4, TSPAN17, SIAH2, MIB1, RNF24, TRIM28, VHL, RNF166, KLHL2, HECTD3, TRIM26, TNFAIP1, RNF14, RNF103, WWP1, SOCS6, TRIM44, PAX6, TRIM11, CISH, PCGF3, WWP2, RNF40, SPOP, TRIM9, FBXO11, HECTD2, DCST1, VPS11, RNF170, MDM2, FBXO9, PELI1, FBXL5, ELOB, FBXL3, FBXO33, TRIM27, SIAH1, RBBP6, TRIM31, RNF168, SPSB2, CBLB, MNAT1, ANAPC11, CUL1, TRIM72, RNF41, UBE3C, FBXL20, FBXL2, KLHL9, RNF7, TRIM61, PCGF5, FBXO7, FEM1B, RNF175, FBXO3, RNF5, RNF135, RNF38, TRAF4, TRAIP, SPSB1, FBXO25, WSB1, TRAF5, BTBD1, RLIM, FBXW4, RNF167, RAD51, CGRRF1, RNF152, FBXL14, SOCS3, FBXO21, CUL4A, FBXL18, ELOC, SOCS2, FBXL4, RNF4, KLHL20, ASB9, NOSIP, CRBN, MID2, TRAF3, RNF128, RNF6, TRIM74, PIAS2, RNF216, RNF2, CUL2, TRIM36, SMURF1, CDC34, TRIM4, MID1, TRIM24, LRSAM1, RNF114, CBL, FBXO6, FBXW11, RHOBTB3, RHOBTB1, FBXW12, UBB, CBLC, RNF113A, RNF111, FBXO32, RNF126, SPSB4, ASB2, RNF13, TRIM63, RNF208, TRIM52, DDB2, MALT1, TRAF7, NSD2, VPS41, TRAF2, RNF115, PIAS1

Column: LSA-2020-00953_TableS2.xlsx-Sheet2-Unnamed_1
Genes (142): FBXL20, RNF24, CGRRF1, PCGF3, HECTD2, CHFR, TRIM44, RNF126, FBXO32, PCGF5, TRAF2, PIAS2, NSD2, TRIM4, TRIM26, RNF208, SOCS3, SYVN1, RNF216, FBXW12, RNF13, LRSAM1, CUL2, TRIM8, RNF14, FBXO33, HERC3, FBXL18, CISH, CBLC, RNF11, FBXO7, RNF152, RNF20, ASB9, TRIM9, RHOBTB1, TRIM61, FBXL2, WWP1, TRIM41, FBXL4, ASB3, TRIM17, SPSB1, RNF170, MID2, MID1, RNF146, PIAS3, STUB1, BIRC7, RNF115, TRIM31, RNF5, FBXO25, SPSB4, RNF10, SOCS2, NOSIP, FBXO9, FBXW11, ANAPC11, FBXL3, RNF41, SPSB2, DTX2, TRIM72, TRAF4, PJA2, MDM4, VPS18, TRAF5, ASB2, RNF25, HECTD3, WWP2, WDSUB1, TSPAN17, FBXW5, RNF166, TRIM36, KLHL20, RNF26, TRIM52, TRIM27, VPS41, RNF8, PIAS1, RNF7, FBXO21, FBXO6, RAD51, CCNB1IP1, FBXO3, RNF40, TRIM74, MDM2, UBE3C, RNF114, TRIM63, CRBN, TRIM28, UBR2, RNF2, RHOBTB3, CUL1, SPOP, SOCS6, LNX1, FBXL14, FBXO31, RNF113A, CBLB, TRAIP, ELOC, ZER1, MIB1, ENC1, RNF121, VHL, PELI1, TNFAIP1, RBX1, BTBD1, MKRN1, RNF34, FBXO30, ELOB, DDB2, FBXL5, ANAPC2, RNF135, FBXO4, RNF168, RFPL3, DTX1, MALT1, KLHL9, CDC20, ARIH2, GAN

Column: LSA-2020-00953_TableS3.xlsx-qRT-PCR-Table_S3_qRT-PCR_primers_and_shRNA_sgRNA_sequences_used_in_this_study
Genes (7): GAPDH, CCN1, WWP1, CRB3, SKP2, ANKRD1, CCN2

Column: LSA-2020-00953_TableS1.xlsx-page-1_table-1-Unnamed_2
Genes (184): SOCS2, PIAS1, SPSB2, RNF6, FBXO21, FBXW4, SPSB1, UBB, PJA2, UBE3A, KLHL2, FBXO3, TRIM23, WDSUB1, TRIM61, RBX1, CHFR, FBXW12, RNF4, TRIM26, TRIM9, RNF5, TRAF2, TRAF4, FBXL4, TRIM31, PCGF3, TRAF5, FBXO32, NSD2, RNF121, ASB9, UBR2, RLIM, RNF26, CUL2, RNF113A, MNAT1, RNF126, RNF216, TRIM24, RNF103, ASB2, TRAF7, RNF125, FBXO11, CUL1, RSPRY1, RNF34, SOCS4, RNF114, SOCS5, FBXW11, TRIM28, MID2, RNF146, SOCS6, FBXW5, TRIM52, HERC3, FBXL5, RNF11, MIB1, SIAH2, VPS41, RNF175, DDB2, ZER1, ELOC, DTX2, FBXO6, ASB1, CCNB1IP1, FBXL12, TRIM11, RNF135, RNF115, RNF208, TRIM25, RNF41, BTBD1, RNF2, RNF10, FBXO4, NOSIP, ANAPC11, TRIM4, RNF152, CUL4A, VPS11, ZNRF1, FBXL3, FBXL20, VHL, ELOB, TRIM44, BIRC7, RNF167, FBXO33, FANCL, RAD51, MDM4, CISH, CGRRF1, RHOBTB1, RNF128, TRIM63, SIAH1, CRBN, RBBP6, CDC20, CBLB, WSB1, TRIM8, SMURF1, TSPAN17, VPS18, WWP2, STUB1, MARCHF5, WWP1, TRIM74, SOCS3, FBXL18, UBE3C, ENC1, RNF25, RFPL3, RNF24, PELI1, MID1, PIAS3, PCGF5, RNF7, RHOBTB3, FBXO31, MKRN1, FBXL14, TRIM36, DCST1, FEM1B, KLHL20, ASB3, MDM2, TRAF3, HECTD2, CDC34, MALT1, PAX6, KLHL9, FBXO25, GAN, TRIM27, RNF38, FBXL2, TRIM72, CBL, TRAIP, LNX1, RNF111, RNF8, HECTD3, RNF13, SPSB4, TRIM41, LRSAM1, SYVN1, ARIH2, RNF168, TNFAIP1, RNF14, FBXO7, SPOP, FBXO9, SKP2, TRIM17, BFAR, DTX1, PIAS2, ANAPC2, RNF40, RNF166, CBLC, RNF170
